Paper: PMC5869259
Source: Rummagene, which extracts columns of genes from supplementary tables. Genes are given as human symbols even where the study used another organism, and not in the table's order.

Column: fgene-09-00087.nxml--Symbol
Caption: Table **1**  The reads per kilobase per million (RPKM) mapped read values for genes that significantly differ in expression in liver between pre- vs. post-pubertal Brahman heifers (|FC|≥ 3, P ≤ 0.01)snoR38Novel geneMSMBSNORD49BDNFRIMKLAMCCD1FBLL1BHLHE22
Genes (6): BDNF BHLHE22 FBLL1 MCCD1 MSMB RIMKLA

Column: Data_Sheet_2.XLSX-Nguyen_TableS2-Unnamed_1
Caption: gene annotation, FC, and P-value of 452 DE genes are presented in Supplementary Table **S2**  Click here for additional data file
Genes (381): ABI2 ACER1 ACOT7 ACP4 ACSF3 ACTN3 ADA2 AFAP1L1 AGMO AGRN AKT1S1 ALDH1L2 ALDH3A2 ALKBH6 AMIGO2 AMOTL1 AMY2B ANKRD23 ANKRD34A AP1B1 AP3S2 ARAF ARHGEF37 ARHGEF7 ART4 ASB1 ASPDH ASPN ATP1A2 ATP5MC2 ATP5MK ATP6V1G2 ATP9B ATRIP ATXN10 BAIAP2L2 BBS5 BDNF BHLHE22 BICRA BRIP1 BTBD3 BZW1 C15orf61 C1orf54 CAMKMT CASTOR1 CCDC181 CCN6 CD28 CDC42EP4 CDK11B CDK5 CDNF CFDP1 CGA CHERP CHRM3 CINP CLEC4G CLK1 COCH COL4A1 COQ8B COX4I1 CPAMD8 CPN2 CPNE8 CPXM1 CRABP2 CRY2 CSNK2A2 CTCF CYP2E1 DARS1 DAZL DBP DDR1 DGKH DHRS4 DHX36 DIAPH3 DMAP1 DNAAF1 DNAAF11 DNAAF5 DOLPP1 DONSON DRAXIN DRC3 DTWD2 DYSF DZIP1 ECHS1 EGFL7 EGLN3 EIF2S3 EIF3G EMC10 EMP3 EPHX1 EPOR ERCC5 ERGIC3 ESAM ETV3L EXD3 EXOC3L2 F10 FAAP100 FAM110A FAM217B FANCE FBLL1 FBRS FBXL16 FBXW7 FBXW8 FBXW9 FGB FGFBP1 FGL1 FOXF1 FRS3 FTCD GAREM2 GAS6 GEMIN8 GINS4 GPR83 GRN GSTA2 HACL1 HAT1 HEATR4 HGFAC HIGD2A HPN HPS4 HTR1B IER3 IFITM10 IFT57 IGFBP5 IGSF6 IGSF8 INPP5J INTS3 ITPRIPL2 IZUMO4 KANK3 KANSL3 KASH5 KBTBD3 KCNJ8 KCNK2 KCNN2 KCTD14 KIAA0930 KIAA1217 KIF2C KLF1 KLHL38 KRABD3 KREMEN1 LAMP1 LARGE2 LDHC LENG8 LETM2 LFNG LGALS9 LHPP LIN37 LINGO4 LPL LRFN3 LRIT3 LRRC46 LRRCC1 LRTOMT MACROD1 MAML3 MAP1S MAPK8IP2 MCCD1 MCRS1 MED31 MID1 MIEF2 MLH3 MLLT3 MMP23B MOSPD3 MR1 MRI1 MRPL11 MRPL49 MRPS18B MRPS21 MSMB MSX1 MTERF2 MTIF3 MYLK3 MYLK4 NAA16 NAGS NAIF1 NCAPH2 NDFIP2 NEIL3 NEK4 NFYC NLE1 NME7 NOX5 NPSR1 NRDE2 NRSN2 NRXN2 NSMCE3 NWD2 OIP5 OXSM P2RY10 PAM PANX2 PAPLN PARP16 PCIF1 PCK1 PDXP PDZD7 PELP1 PGAP2 PHB2 PHOSPHO2 PHYHD1 PI3 PI4KA PIH1D2 PINLYP PKP3 PLCXD3 PLXNA2 PLXNC1 PMF1 PMS1 PNPLA2 PNPLA4 POLR2D PPP1R11 PPP2R1A PPP2R3C PRKD2 PRKRA PRX PSMC1 PSMD3 PTPRN PUS7 RAB11B RAB36 RABGGTA RAF1 RASL12 RBM11 RECQL5 REX1BD RGSL1 RHCG RHOA RIMKLA RIPOR1 RLF RNF167 RNF208 RNF215 RNFT1 RPAP3 RPL28 RSPO2 RTL8C RTN2 SALL4 SART3 SAYSD1 SCAF8 SCGN SCLY SDF4 SENP6 SERINC4 SERPINB9 SERPINE3 SF3B6 SFN SH2D6 SH3GL2 SHROOM1 SIAH2 SKA1 SKAP1 SLC16A14 SLC1A5 SLC22A1 SLC25A40 SLC27A5 SLC35A3 SLC37A1 SLC39A4 SLC45A4 SLC71A1 SLX4 SMPDL3B SMTN SNF8 SNX14 SOAT2 SORCS3 SOX13 SPARCL1 SPATA2L SPDYA SRBD1 SSBP4 SSH1 ST8SIA1 STARD8 STK11IP STS STX16 STXBP3 SURF1 SUV39H2 SYTL3 TACC1 TCN2 THBD TMBIM1 TMEM144 TMEM168 TMEM200C TMEM80 TOE1 TOGARAM2 TOX TRIAP1 TSACC TSPAN19 TSPOAP1 TTC39A TTLL12 TTLL9 TXNDC17 U2AF2 UBA3 UBAC2 UBL5 UBXN1 UROC1 USP19 USP36 VAMP2 VIL1 VPS11 VPS28 WDR27 WIPI2 WNT2B WWOX XPC XRCC4 ZNF18 ZNF274 ZNF467 ZNF584 ZNF592 ZNF711 ZNF839

Column: Data_Sheet_3.XLSX-Nguyen_TableS3-Unnamed_1
Caption: with DE genes from this study, identifying 82 TF (P < 0.05). Supplementary Table **S3**  Click here for additional data file
Genes (76): ARID4A ARID5B ASCL4 BARX2 CERS4 CERS6 CREB3L2 DLX3 DNAJC2 EBF3 EMX1 EMX2 ESR2 ETS1 FLI1 FOXJ1 GATAD1 GLIS1 HES1 HMG20A HMG20B HOXA5 HOXB9 HOXC5 IKZF3 IKZF4 IRX5 ISL1 KAT7 KLF15 KLF3 MEOX2 MESP2 MSX2 MXD4 MYT1 NEUROG2 NKX2-8 NR0B1 NR5A1 OVOL1 PAX9 PBRM1 PBX2 PITX1 PITX2 PRDM6 PROP1 RARB RARG SETDB2 SMAD7 SOX5 SPIC STAT5A STAT6 TCF15 TFCP2L1 TGIF2 TP73 TULP2 ZBTB14 ZEB2 ZFP62 ZNF157 ZNF236 ZNF239 ZNF32 ZNF580 ZNF583 ZNF76 ZNF775 ZNF780B ZNF782 ZNF789 ZSCAN21
